Paper: PMC7522121
Gene lists read by software from the paper's tables and supplementary files (Rummagene). Names were converted to human gene symbols, whatever the organism studied; row order is not kept.

Column: mmc4.xlsx-Supplementary_Table_3-Gene_Symbol; mmc3.xlsx-LZ_vs_DZ-Gene_Symbol
Caption: stromal sub-compartment masks when compared with the B cell masks (Figures 1C and S1, **Table S3**)  Table S3. Expression of the 87 Immune and Stromal mRNA Targets in CD20+ and CD20- (NGFR+ and -) Sub-compartments, Related to Figure 1
Genes (79): RAB7A IDO1 DKK2 IFNG IL12B IFNAR1 POLH BATF3 LY6E STAT3 IL15 IFNGR1 CTLA4 CD274 CD27 HIF1A B2M CD86 CXCL10 SDHA OAZ1 CD3E ITGB2 STAT2 NKG7 CMKLR1 PTEN CTNNB1 FOXP3 CD276 CXCL12 CLU CSF1R CD4 PECAM1 AICDA VEGFA ARG1 PDCD1LG2 FAS TIGIT CD44 BCL2 CXCR6 VCAM1 VSIR STAT1 AKT1 IL6 UBB TNF ITGAV PSMB10 CD8A CD74 CD40LG HLA-E ICAM1 ITGB8 POLR2A HLA-DRB1 SPARC CD47 HLA-DQA1 ICOSLG CCND1 EPCAM MYC PDGFRA GZMB CXCL13 LAG3 CD40 CD68 TBX21 CCL5 PTPRC CXCL9 CCL19
